Paper: PMC12808504
Source: Rummagene, which extracts columns of genes from supplementary tables. Genes are given as human symbols even where the study used another organism, and not in the table's order.

Column: mmc2.xlsx-Sheet1-Gene
Genes (64): ARID1A, ARID1B, ASXL1, ASXL2, ATM, ATRX, BCOR, BCORL1, BRCA1, BRCA2, CALR, CBL, CCND2, CCND3, CEBPA, CREBBP, CSF3R, CSMD1, DNM2, DNMT3A, ETV6, EZH2, FBXW7, FLT3, GATA2, IDH1, IDH2, IKZF1, IRF8, JAK2, JAK3, KIT, KMT2A, KMT2C, KMT2D, KRAS, NF1, NOTCH1, NPM1, NRAS, NSD2, PAX5, PTPN11, RAD21, RELN, RUNX1, SETBP1, SETD1B, SF1, SMARCA4, SMC1A, SMC3, SRSF2, STAG2, STAT3, SUZ12, TBL1XR1, TET2, TP53, TP73, U2AF1, WT1, XPO1, ZBTB7A
